Source: Rummagene, which extracts columns of genes from supplementary tables. Genes are given as human symbols even where the study used another organism, and not in the table's order.

Genes (15): ADD3, ARPP21, BTLA, CD200, CDKN2A, DMD, ETV6, IKZF1, IKZF2, IKZF3, MYB, NR3C1, SLX4IP, TBL1XR1, TCF3
Column: v1.xml-Table_1-Unnamed_1

Paper: PMC2746051
